Paper: PMC13716956
Source: Rummagene, which extracts columns of genes from supplementary tables. Genes are given as human symbols even where the study used another organism, and not in the table's order.

Column: v1.xml-Table_1-USP
Genes (6): USP22, USP7, USP1, USP48, USP14, USP25
